Gene lists read by software from the paper's tables and supplementary files (Rummagene). Names were converted to human gene symbols, whatever the organism studied; row order is not kept.

Genes (34): HLA-B HLA-E HLA-DPA1 HLA-DQB1 MAPK3 AKT1 CD274 PDCD1LG2 PSMB8 TAP2 HLA-DPB1 TAP1 AKT2 JAK1 PSMB9 JAK2 STAT1 HLA-DRB5 AKT3 MAPK1 HLA-DRA PSMB10 HLA-F HLA-DQB2 HFE HLA-DRB1 HLA-DQA2 JAK3 HLA-C HLA-DQA1 HLA-DRB3 HLA-DRB4 HLA-A HLA-G
Column: ijo-54-06-2030.nxml--Molecules
Caption: although there was no increase in ERK1 and ERK2 expression levels (Fig. 1C and **Table I**)  Microarray analysis in untreated and IFN-γ-treated cell linesUntreatedPD-L1PD-L2JAK1JAK2JAK3STAT1ERK1ERK2AKT1AKT2AKT3HLA-AHLA-BHLA-CHLA-EHLA-FHLA-GHLA-HHLA-DPA1HLA-DPB1HLA-DPB2HLA-DQA1HLA-DQA2HLA-DQB1HLA-DQB2HLA-DRAHLA-DRB1HLA-DRB3HLA-DRB4HLA-DRB5HLA-DRB6TAP1TAP2Tapasinβ-2 microglobulinLMP2LMP7LMP10PA28aPA28bCalnexinCalreticulin

Paper: PMC6521934
